Paper: PMC8602249 (part 1 of 2)
Source: Rummagene, which extracts columns of genes from supplementary tables. Genes are given as human symbols even where the study used another organism, and not in the table's order.

Column: 41598_2021_1140_MOESM14_ESM.xlsx-A-B-gene
Caption: unsupervised clustering analysis again based on the expression levels of 216 prognostic DEGs (Tables **S4**)  Supplementary Table 4
Genes (1910): AANAT, ABAT, ABCA1, ABCB5, ABCC3, ABCC4, ABCC8, ABHD1, ABHD10, ABHD2, ABHD3, ABLIM2, ABTB1, ABTB2, ABTB3, ACAA1, ACAA2, ACAD8, ACADL, ACADM, ACADSB, ACAT1, ACAT2, ACHE, ACLY, ACOT11, ACOT2, ACOX1, ACOX3, ACOXL, ACP3, ACP5, ACSL1, ACSM1, ACSM3, ACSS2, ACVR2B, ADAMTS2, ADAMTS7, ADAMTSL1, ADAMTSL2, ADARB2, ADD2, ADH5, ADHFE1, ADI1, ADORA1, ADPGK, ADRA2A, AEBP1, AFF3, AFG2A, AFTPH, AGA, AGL, AGMAT, AGRN, AGTRAP, AGXT, AIFM1, AIG1, AKAP1, AKAP13, AKAP7, AKAP8, AKAP8L, AKNA, ALAD, ALAS1, ALCAM, ALDH1A1, ALDH1A3, ALDH1L1, ALDH2, ALDH3A2, ALDH4A1, ALDH5A1, ALDH6A1, ALDH7A1, ALG1, ALG14, ALG2, ALG5, ALG8, ALLC, ALOX15, ALOX15B, ALPK3, ALX4, AMMECR1, ANAPC10, ANAPC13, ANG, ANGPTL1, ANKRD13B, ANKRD37, ANKRD6, ANO4, ANPEP, ANTXR1, ANTXR2, ANXA3, ANXA4, AP1G1, AP1M2, AP2S1, AP3B1, APBA1, APBA2, APCDD1L, APIP, APLP2, APOBEC3D, APOO, APRT, AQP11, ARAP1, ARAP3, ARCN1, ARFGAP1, ARFIP1, ARG2, ARHGAP28, ARHGAP30, ARHGAP4, ARHGDIB, ARHGDIG, ARHGEF7, ARID1B, ARL1, ARL6IP5, ARMCX1, ARMCX5, ARRB1, ARRDC2, ARSL, ARVCF, ASAP2, ASB5, ASH2L, ASMT, ASNSD1, ATAD1, ATAD2, ATAD3C, ATG3, ATG4A, ATG4C, ATL1, ATL2, ATOH8, ATP11A, ATP2B3, ATP2C1, ATP6V1B1, ATP6V1D, ATP6V1H, ATP8A2, ATP8B1, ATP8B2, ATP8B4, ATPAF2, ATXN1, ATXN10, AUH, AVPR1B, AXL, AZGP1, AZI2, AZIN1, B3GNT2, B4GALNT3, B4GALNT4, BAIAP2, BANK1, BAP1, BARX1, BBS4, BCAS1, BCAT2, BCL9L, BDH1, BEX4, BGN, BHLHE22, BKGD, BLNK, BLOC1S1, BLOC1S2, BLVRA, BLVRB, BMF, BMI1, BMP10, BMP7, BMPR1A, BNIP3, BPGM, BPHL, BRCC3, BRD3, BRD4, BRSK2, BTD, C14orf180, C17orf58, C1D, C1QTNF9, C1orf115, C1orf116, C1orf159, C20orf173, C2orf76, C3orf22, C5orf22, C6orf120, C7orf57, C8orf34, CA10, CAB39, CABLES2, CACNA1B, CACNA1C, CACNA1D, CACNB3, CACNG4, CACNG8, CADPS, CALHM2, CALM1, CAMK1D, CAMK2N1, CAMKK2, CARD11, CARM1, CARTPT, CASP2, CASP7, CAT, CBLC, CBLL1, CBR1, CBS, CCDC127, CCDC141, CCDC15, CCDC28A, CCDC33, CCDC40, CCDC47, CCDC88C, CCDC93, CCK, CCKAR, CCKBR, CCL5, CCND1, CCNDBP1, CCNG1, CCNG2, CCNL2, CCR4, CCR7, CCR8, CCT6B, CD163L1, CD276, CD36, CD38, CD3G, CD44, CD47, CD5, CD6, CD74, CD84, CD9, CDC14B, CDC20, CDC5L, CDC73, CDH11, CDH4, CDH7, CDK5R2, CDK6, CDK9, CDKL5, CDKN2A, CDKN2B, CDON, CDR2, CDR2L, CEND1, CEP15, CEP70, CFAP68, CHAT, CHCHD1, CHCHD7, CHD1L, CHD4, CHD5, CHMP1A, CHMP2B, CHMP5, CHRD, CHRM1, CHRM3, CHRNA2, CHRNA5, CIAO1, CIB1, CILP2, CIMAP1B, CIMIP2C, CIROZ, CISD2, CITED1, CLCN3, CLCNKA, CLDN1, CLDN16, CLEC7A, CLGN, CLIC5, CLIP2, CLN5, CLN8, CLRN1, CLSTN2, CLSTN3, CLUL1, CMAS, CMBL, CMTM3, CMTM7, CMTM8, CNDP2, CNGB1, CNKSR2, CNNM3, CNPY3, CNTLN, CNTN2, CNTNAP2, COBL, COG5, COL11A1, COL16A1, COL18A1, COL1A1, COL28A1, COL2A1, COL3A1, COL5A1, COL8A1, COL8A2, COL9A2, COLEC12, COMMD10, COMMD3, COMP, COPB2, COPS3, COPZ1, COX19, COX5B, COX6A1, COX7A2, COX7B, COXFA4L3, CPE, CPEB3, CPEB4, CPNE1, CPNE2, CPNE3, CPNE9, CRACD, CRAT, CRB2, CREB3L4, CRIP2, CRISP1, CRISP3, CRLF1, CRLS1, CRNKL1, CROT, CRYM, CSF2RA, CSGALNACT1, CSH1, CSMD1, CSMD2, CSNK1E, CSNK1G2, CTBS, CTRC, CTSZ, CUL2, CUL4A, CUL9, CUTC, CXCL14, CXCL16, CYB561, CYB5A, CYP1B1, CYP2F1, CYP2R1, CYP2U1, CYP4F2, CYP4F8, CYP51A1, CYTH2, CYTH3, DACH2, DACT2, DACT3, DAD1, DAND5, DAPK2, DBI, DBN1, DCLK1, DCLK3, DCP2, DCTN3, DCX, DCXR, DDAH1, DDX51, DECR1, DEFB124, DENND4B, DERA, DERL1, DERL2, DGKA, DGKQ, DHCR7, DHRS1, DHRS3, DHRS7, DHRS7B, DHTKD1, DHX32, DIO2, DIRAS2, DLG2, DLGAP1, DLL3, DLX1, DLX2, DLX6, DMRTA2, DMWD, DMXL1, DNAH1, DNAH2, DNAJB14, DNAJB9, DNAJC1, DNAJC19, DNAJC25, DNAJC3, DNAJC30, DNER, DNM1L, DNMT3A, DOCK6, DPEP1, DPP4, DPP7, DPY30, DPYS, DSTYK, DTWD1, DTX4, DUSP10, DUSP2, DUSP4, DUSP9, DYNC1LI1, DYNC2LI1, DYNLRB2, DYRK2, E2F2, E2F3, EAF2, EBAG9, EBNA1BP2, ECE1, ECEL1, ECHS1, EDAR, EDEM2, EDEM3, EEF1D, EEF1E1, EEIG1, EFNA2, EFNB2, EGF, EHBP1L1, EHHADH, EIF1AY, EIF5A, EIF5B, ELAC1, ELK1, ELK4, ELL2, ELMOD2, ELN, ELOVL2, ELOVL7, ELP4, EMILIN1, EML4, EMP2, ENC1, ENG, ENPP1, ENPP6, ENPP7, EP400, EPHA1, EPHA10, EPHA6, EPHB2, EPHB4, EPHX2, EPPK1, ERAL1, ERBB3, ERG, ERGIC2, ERI2, ERLIN1, ERP29, ERP44, ESR1, ESRRG, ETFA, ETFDH, ETHE1, ETV6, EXOC6, EXTL2, F2R, F2RL2, F3, F5, F8, FADS2, FAF1, FAH, FAHD1, FAM107B, FAM114A2, FAM131A, FAM162A, FAM171B, FAM174A, FAM184B, FAM3B, FAM53B, FAT1, FBLIM1, FBLN2, FBRS, FBXL18, FBXO21, FBXO25, FBXO3, FBXO33, FBXO38, FBXO8, FBXW11, FCAR, FDFT1, FDPS, FECH, FERMT3, FES, FGD1, FGD2, FGD3, FGD4, FGF14, FGF5, FH, FHIP2B, FIZ1, FJX1, FKBP11, FKBP4, FKBP5, FLCN, FLRT1, FMNL1, FMNL3, FMO5, FNBP1, FNBP4, FNIP2, FOXC2, FOXD3, FOXJ2, FOXK1, FOXL1, FOXL2, FSTL3, FTHL17, FUCA1, FUCA2, FUS, FUT7, FXYD3, FYRD1, FZD2, FZD8, G3BP2, GAB2, GAB4, GABARAPL2, GABBR2, GAD1, GALK2, GAP43, GARIN5B, GARNL3, GAS7, GATAD1, GBA1, GCA, GCLC, GCNT2, GCSH, GDA, GDF11, GDF15, GDNF, GDPD5, GET1, GFPT1, GGPS1, GHITM, GHR, GIGYF1, GJC3, GKAP1, GLB1, GLB1L2, GLB1L3, GLCE, GLI1, GLIPR2, GLOD4, GLP2R, GLRX2, GLTP, GLUD1, GLUD2, GMDS, GMPPA, GMPR, GMPR2, GNE, GNMT, GNPNAT1, GNPTAB, GOLGA2, GOLGA3, GOLGA5, GOLM2, GOT1, GOT2, GPBAR1, GPC2, GPHN, GPN3, GPR108, GPR20, GPR4, GPR55, GPR68, GPSM1, GPT2, GRAMD1A, GRAMD1C, GRAP, GREB1, GRHPR, GRIN3A, GRM2, GRM6, GRM7, GSC, GSDMD, GSG1L, GSS, GSTA4, GSTO2, GSTZ1, GTF2B, GUCA1B, H1-2, H2AC6, H2AJ, H2AZ1, H2BC12, H2BC21, HABP2, HACL1, HADH, HAPLN3, HAUS4, HCFC1, HDAC4, HDAC7, HDAC9, HDDC2, HDHD2, HERPUD1, HES1, HEYL, HFE, HGFAC, HIBADH, HIBCH, HIC1, HIC2, HINT2, HIP1, HLA-DMB, HLA-DOA, HLCS, HM13, HMGB4, HMGCL, HMGCR, HMGCS1, HMGCS2, HMX1, HNF1B, HNRNPD, HNRNPH1, HNRNPUL1, HOMER3, HOXB9, HOXC12, HPGD, HPS1, HPSE2, HRH1, HROB, HSD17B4, HSD17B6, HSDL2, HSF2BP, HSPA12A, HSPA1A, HSPA4, HSPG2, HTR2B, HTR5A, HTRA4, HUS1B, IARS2, ICAM1, ID1, ID2, IDE, IDH1, IDH3A, IDI1, IER3IP1, IFT140, IFT57, IGBP1, IGF1, IGFALS, IGFBP3, IGFBP4, IGFBP7, IGFN1, IGSF9B, IKZF1, IL11, IL12RB1, IL17RD, IL1R1, IL2RA, IL31RA, IL9R, IMPA1, IMPA2, INF2, INHBA, INO80C, INPP4B, INPP5B, INPP5E, INSIG1, INSM1, INTS1, IQCB1, IRAK2, IRF6, ISCA2, ISCU, ITFG1, ITFG2, ITGA10, ITGA11, ITGAX, ITGB2, ITGBL1, ITM2A, ITM2C, ITPR3, ITPRIPL2, JAG1, JAGN1, KARS1, KAT2B, KBTBD11, KCNA4, KCNAB1, KCNAB2, KCNC2, KCNC4, KCND3, KCNG3, KCNH6, KCNH8, KCNJ12, KCNK2, KCNN4, KCNQ3, KCNS3, KCNV1, KCTD14, KCTD15, KCTD18, KDM6B, KHDRBS3, KIAA1549, KIF25, KIF26A, KIF7, KLF13, KLF2, KLHL28, KLHL35, KLK14, KLK4, KPNA1, KRABD3, KRT8, KRTAP1-3, KRTAP5-9, KSR2, LACTB2, LAIR1, LAMB4, LAMC1, LAMC2, LAMC3, LAMP2, LAX1, LBX1, LCMT1, LCP1, LDHD, LEF1, LEP, LGALS3, LGALS9, LGR4, LIFR, LIG1, LIMK1, LIN54, LINGO1, LIPH, LITAF, LMAN1, LMAN1L, LMBRD2, LMO7, LOX, LPAR3, LPAR5, LPCAT1, LPIN3, LRP1, LRP5, LRRC14, LRRC25, LRRC28, LRRC42, LRRC4B, LRRC4C, LRRC7, LRRFIP2, LRRN1, LSAMP, LSM6, LSS, LTBP2, LTBP3, LY6E, LY6H, LYPD1, LYPLA1, LYPLAL1, LZTS1, MACROH2A2, MAF, MAFG, MAFK, MAGED2, MAGEH1, MAGI2, MAGI3, MAML1, MAN2B2, MAN2C1, MAP1LC3B, MAP2, MAP2K1, MAP3K4, MAP4K1, MAPDA, MAPK10, MAPK8IP3, MAPKAPK2, MAPKBP1, MARVELD3, MAST4, MAT2B, MATN3, MB, MBD6, MCCC1, MCCC2, MCEE, MCF2L, MCFD2, MCOLN3, MDH1, MED11, MESP1, METAP1, METRNL, MEX3A, MEX3B, MEX3C, MEX3D, MFAP1, MFN1, MFSD1, MGAM, MGAT2, MGAT3, MGAT5B, MGST1, MGST3, MIB2, MIDN, MIOS, MIPEP, MKKS, MLLT6, MLXIP, MLXIPL, MLYCD, MMAB, MMADHC, MME, MMEL1, MMP11, MMP15, MMP26, MMUT, MOCS2, MOG, MON1B, MORC4, MPDU1, MPHOSPH6, MPI, MPL, MPP1, MPPE1, MPPED2, MRPL39, MRPL48, MRPL51, MRPS23, MRPS28, MRPS35, MSL1, MSMB, MT1F, MT1G, MT1H, MT1M, MT1X, MT2A, MTHFD1, MTHFD2, MTM1, MTMR12, MTMR2, MTMR9, MTNAP1, MUC1, MVK, MXRA8, MYBL2, MYBPC1, MYH14, MYH9, MYO1G, MYO6, MYT1, NAAA, NAALADL2, NAGA, NALCN, NALF1, NAMPT, NANOS3, NANS, NAP1L4, NAPG, NAT1, NBEAL2, NCALD, NCAPD3, NCLN, NCOR2, NDFIP2, NDRG1, NDUFA13, NDUFA2, NDUFA9, NDUFAB1, NDUFAF1, NDUFB11, NDUFB3, NDUFB5, NDUFB9, NDUFS2, NDUFS4, NEDD8, NEO1, NEUROG1, NEUROG2, NFAM1, NFIC, NFKB2, NFU1, NGFR, NGLY1, NIBAN1, NICOL1, NINL, NIPAL2, NIPSNAP3A, NKAIN1, NKAIN4, NKX2-1, NKX6-1, NME5, NMUR1, NOBOX, NOD1, NOM1, NOP10, NOSTRIN, NOTCH1, NOTCH3, NOX4, NPEPL1, NPNT, NPR3, NQO2, NR2F1, NRG3, NRIP1, NRP1, NSMCE1, NT5DC3, NTAQ1, NTN1, NTN4, NTSR2, NUDT4, NUDT6, NUDT7, NUP62, NUP88, NUP93, NXNL1, OAF, OGDHL, ONECUT1, ONECUT2, OPA3, OPHN1, OPN1LW, ORAI2, ORMDL2, OS9, OSTF1, OTOF, OTOS, OVGP1, OVOL1, OXCT1, OXGR1, P2RX3, P2RY1, P4HB, PABIR1, PACS1, PAGE1, PAGE4, PAK1IP1, PAK6, PALM2AKAP2, PALMD, PAOX, PAPLN, PAPSS1, PAQR7, PARVG, PASK, PATZ1, PAX1, PAX4, PBX4, PCBD1, PCCA, PCCB, PCDH12, PCDHB10, PCDHB14, PCMT1, PCSK4, PDCD10, PDCD4, PDCD7, PDE11A, PDE1B, PDE4C, PDE6A, PDE6B, PDE8B, PDHB, PDHX, PDIA3, PDIA5, PDIA6, PDX1, PDZD11, PDZD4, PEBP4, PEDS1, PEPD, PERP, PEX10, PEX13, PEX3, PEX7, PGCKA1, PGM2, PGM3, PHB1, PHC2, PHF2, PHF23, PHF8, PHKG1, PHLDB1, PHLDB2, PHRF1, PHYHD1, PHYHIPL, PI4K2B, PIAS4, PIGB, PIGK, PIGP, PIH1D1, PIK3C2B, PIK3C3, PIK3CB, PIK3CD, PIK3R2, PIM3, PINK1, PIP4K2C, PITPNC1, PITPNM1, PITRM1, PKD1, PKN1, PKNOX1, PKP1, PLA2G12A, PLA2G4F, PLAAT3, PLCE1, PLCG1, PLCL1, PLCXD2, PLEK2, PLEKHG4, PLEKHN1, PLXNA4, PLXNB1, PMPCB, PNKD, PNMA3, PNPLA4, PNPLA6, PODXL, POLD1, POLR2K, POM121, POM121C, POP4, POP5, POT1, POTEG, POU4F1, PPARGC1B, PPCS, PPFIA2, PPFIBP2, PPIE, PPL, PPM1A, PPM1K, PPP1R12C, PPP1R14B, PPP1R16B, PPP1R7, PPP2R3C, PPP3R2, PRDM11, PRDM13, PRDM16, PRDX1, PRDX3, PRDX4, PRICKLE1, PRIM2, PRKAR2A, PRKCI, PRKD2, PRKRA, PRKX, PRMT5, PRPF18, PRPS1, PRPS2, PRR14, PSAT1, PSENEN, PSMA2, PSMA4, PSMA5, PSMB6, PSMB7, PSMD14, PSMD7, PSMD8, PSMG1, PTCH2, PTER, PTGER3, PTGIR, PTK6, PTK7, PTMA, PTN, PTPN9, PTPRM, PTPRN2, PTS, PURB, PWWP2B, PYGL, RAB11FIP3, RAB27A, RAB27B, RAB2B, RAB31, RAB36, RAB3IL1, RAB4A, RAB9A, RABGGTB, RAD51C, RALGDS, RALGPS2, RAMP1, RAN, RANBP3L, RANGRF, RAPGEF4, RAPH1, RARA, RASAL3, RASL10B, RASSF2, RASSF3, RASSF6, RAVER1, RAX, RAX2, RBBP7, RBM18, RBM3, RBM33, RBM47, RBMS1, RBP7, RCAN3, RCC2, RCSD1, RDH11, REEP5, REEP6, RELB, RELL1, RELT, REPS1, REPS2, RERE, RET, RETSAT, REXO1, RFC3, RFX1, RFX2, RFX3, RGL4, RGMB, RGS12, RGS16, RHAG, RHBDL3, RHBG, RHOU, RHPN1, RIMBP2, RIPK2, RLIG1, RLN1, RLN2, RNF13, RNF144A, RNF170, RNF185, RNF207, RNF4, RNF41, RNF5, ROBO2, RORB, ROS1, RPN2, RPS6KA3, RPS6KC1, RPS6KL1, RSRC1, RTN2, RUNX1, RUNX3, RWDD2B, RYR2, S100PBP, SACK1H, SACM1L, SALL4, SAMD1, SAMD11, SAMD5, SAR1B, SAT2, SBF1, SBK1, SBNO2, SCARF2, SCD, SCGB1D2, SCIN, SCN2A, SCN3A, SCNN1D, SCO1, SCOC, SCP2, SCPEP1, SCRN3, SCUBE2, SDC1, SDF2, SDHB, SEC23B, SEC24A, SEC61B, SEC61G, SEL1L, SEMA3C, SEMA4G, SEMA7A, SERGEF, SERP1, SERPINA11, SERPINH1, SERTAD4, SETBP1, SETD1A, SETD3, SETD7, SEZ6, SF1, SF3A2, SF3B5, SFT2D1, SFTPB, SGCD, SGIP1, SGMS2, SGPL1, SGSM1, SH2B1, SH2B2, SH2D6, SH3BGRL, SH3BGRL2, SH3BP2, SH3GL1, SH3PXD2A, SH3RF1, SH3RF3, SHISA2, SHROOM1, SHROOM3, SHROOM4, SIAE, SIDT1, SIDT2, SIGLEC10, SIGMAR1, SIPA1L1, SKI, SKIC8, SKP1, SLAMF7, SLC10A4, SLC12A1, SLC12A7, SLC13A3, SLC15A2, SLC16A1, SLC16A3, SLC16A9, SLC17A7, SLC18A2, SLC18A3, SLC1A1, SLC1A4, SLC22A11, SLC22A13, SLC22A15, SLC25A16, SLC25A20, SLC25A34, SLC25A38, SLC25A4, SLC25A40, SLC25A45, SLC25A6, SLC26A3, SLC27A2, SLC29A1, SLC2A10, SLC2A12, SLC2A6, SLC30A3, SLC30A4, SLC33A1, SLC35A3, SLC35A5, SLC35B1, SLC35B3, SLC35D2, SLC35F2, SLC38A4, SLC39A10, SLC41A1, SLC41A2, SLC45A3, SLC49A4, SLC4A4, SLC4A8, SLC5A1, SLC5A9, SLC61A1, SLC6A20, SLC6A7, SLC6A8, SLC7A8, SLC9A2, SLC9A3, SLC9A9, SLC9D1, SLCO1B3, SLCO3A1, SMAD6, SMARCA4, SMARCC2, SMARCD1, SMCHD1, SMPD3, SMPDL3A, SMS, SMURF2, SNAPC4, SNRNP70, SNUPN, SNX2, SNX20, SNX25, SNX4, SOAT1, SOBP, SOCS1, SOCS2, SOCS7, SOHLH2, SORD, SORL1, SOX2, SOX4, SPA17, SPATA13, SPCS1, SPCS2, SPCS3, SPI1, SPINK1, SPN, SPNS3, SPOCK2, SPRY4, SPTBN1, SPTLC3, SRBD1, SRP54, SRPRB, SRR, SSR1, SSR3, SSR4, ST3GAL1, ST3GAL2, ST6GAL2, ST6GALNAC1, ST6GALNAC4, ST8SIA4, ST8SIA6, STAB1, STAM, STAMBP, STAP1, STAR, STARD3NL, STEAP1, STEAP2, STIM1, STIM2, STING1, STK4, STRA6, STS, STX11, STX12, STX16, STX8, STXBP3, STXBP6, STYK1, SUCLA2, SUCLG2, SULT1A3, SULT4A1, SUMF2, SUOX, SUPT4H1, SURF2, SUSD2, SVEP1, SYAP1, SYDE1, SYN1, SYNJ2BP, SYPL1, SYT1, SYT11, SYT13, SYT5, SYTL2, SYTL5, TAAR5, TAC1, TACC2, TAF13, TAF1B, TAF4, TAFA4, TAFA5, TALDO1, TANC1, TAPBP, TARS1, TAX1BP1, TBC1D10C, TBC1D4, TBC1D8B, TBCD, TBK1, TBL1XR1, TBPL1, TBX1, TCF3, TCP11, TCTN1, TCTN3, TDO2, TDP1, TDRD1, TDRD7, TEAD2, TEF, TEX13B, TEX261, TFAP2A, TFAP2B, TFF3, TFR2, TGFB1, TGFB3, TGIF2, TGM2, THRB, THUMPD3, THY1, THYN1, TIAM1, TIGD5, TJP2, TKTL2, TLCD3B, TLCD5, TLE1, TLX2, TM2D1, TM9SF2, TMBIM1, TMBIM6, TMC1, TMC6, TMCC1, TMCC2, TMCO1, TMED10, TMED2, TMED3, TMED5, TMED7, TMED9, TMEM109, TMEM119, TMEM121, TMEM123, TMEM125, TMEM126A, TMEM126B, TMEM132A, TMEM14A, TMEM14B, TMEM14C, TMEM163, TMEM167B, TMEM179B, TMEM182, TMEM184A, TMEM190, TMEM204, TMEM217, TMEM220, TMEM33, TMEM38B, TMEM41B, TMEM44, TMEM45B, TMEM50A, TMEM59, TMEM63A, TMEM64, TMEM87B, TMEM9, TMEM9B, TMPRSS2, TMPRSS3, TMPRSS6, TMX4, TNFAIP2, TNFAIP8, TNFRSF14, TNFRSF19, TNFRSF1B, TNFRSF25, TNFRSF8, TNFRSF9, TNFSF10, TNFSF14, TNRC18, TOM1L2, TOX, TP53I13, TPD52L1, TPD52L2, TRAF4, TRAF5, TRAM1, TRAPPC1, TRAPPC4, TRIM15, TRIM36, TRIM42, TRIM45, TRIM46, TRIM65, TRIP13, TROAP, TRPM2, TRPM4, TRPM8, TSC22D3, TSG101, TSHZ2, TSPAN1, TSPAN6, TSPAN8, TST, TTC34, TTC39A, TTC7B, TTC8, TTLL10, TTLL6, TTLL7, TTN, TTYH3, TUBB2A, TUBGCP5, TUSC3, TWIST1, TXNDC11, TXNDC12, TXNDC16, TXNDC17, TXNDC9, TXNL1, TYK2, TYMP, TYSND1, UAP1L1, UBA5, UBASH3B, UBE2D1, UBE2F, UBE4A, UBOX5, UBR1, UBR7, UEVLD, UFC1, UFM1, UFSP2, UGP2, UHRF2, ULBP2, UNC13D, UNC5B, UNKL, UQCRFS1, UROD, USF2, USP10, USP14, USP22, USP30, USP36, USP46, USP49, UTF1, UXS1, VAMP4, VAMP7, VAMP8, VASH1, VASN, VDR, VENTX, VGLL3, VHL, VIPR2, VPS25, VPS33B, VPS45, VPS4A, VPS54, VSIG2, VSTM2A, VTI1B, VTN, WBP2, WDR90, WIPI2, WIZ, WNK2, WNT9A, WNT9B, WSB1, WT1, WTAP, XPNPEP1, XRCC2, YIPF1, YIPF3, YJU2B, YY1, ZAP70, ZBED1, ZBP1, ZBTB12, ZBTB17, ZBTB46, ZBTB7A, ZBTB7C, ZCRB1, ZDHHC16, ZDHHC18, ZFAND5, ZFHX4, ZFP36L1, ZFP36L2, ZHX3, ZMIZ2, ZMYND8, ZNF205, ZNF215, ZNF219, ZNF233, ZNF250, ZNF32, ZNF324B, ZNF335, ZNF358, ZNF365, ZNF438, ZNF467, ZNF496, ZNF548, ZNF549, ZNF562, ZNF585A, ZNF589, ZNF618, ZNF629, ZNF652, ZNF653, ZNF683, ZNF689, ZNF696, ZNF703, ZNF707, ZNF710, ZNF783, ZNF785, ZNF831, ZNHIT3, ZSWIM4, ZW10, ZXDC

Column: 41598_2021_1140_MOESM17_ESM.xlsx-Sheet1-Coefficient; 41598_2021_1140_MOESM15_ESM.xlsx-Sheet1-Gene
Caption: the prognostic DEGs (Fig. 3A). The coefficient of the PCA is displayed in Table **S7**  Supplementary Table 7
Genes (216): ABLIM2, ACADL, ACAT2, ACP3, ADAMTSL2, ADH5, ADHFE1, AFF3, AGL, AGRN, AKAP7, ALDH2, ALDH3A2, ANO4, ANPEP, ANTXR2, ANXA4, AP1G1, APBA2, ARFGAP1, ARHGDIG, ARMCX1, ATAD1, ATP8B1, AUH, AZGP1, B4GALNT4, BCAS1, BKGD, BMF, C1orf159, CABLES2, CASP7, CD276, CD38, CDC20, CDK6, CDON, CDR2L, CHRNA2, CLN5, COG5, COL1A1, CPE, CPEB3, CRIP2, CRLS1, CRNKL1, CTSZ, CYP1B1, CYTH3, DBN1, DERA, DGKQ, DMXL1, DOCK6, DPEP1, DPP4, DYRK2, EAF2, EEIG1, ELK1, EMP2, EPHX2, ESRRG, EXOC6, FAM3B, FBXO33, FGD4, FKBP5, FMNL3, FMO5, FOXL2, GCNT2, GLB1L3, GLIPR2, GLOD4, GNE, GPT2, GREB1, GSC, HERPUD1, HOMER3, HROB, HSF2BP, IDI1, IGF1, IGFBP3, IL1R1, INTS1, ITGA11, KAT2B, KCNAB2, KHDRBS3, KLHL35, KLK4, LAMC3, LGALS3, LIFR, LIG1, LIMK1, LPAR3, LPCAT1, LSAMP, LY6H, LZTS1, MAP1LC3B, MAPK8IP3, MCFD2, MEX3B, MGAT3, MMP11, MPHOSPH6, MSMB, MT1F, MT1G, MT1M, MT1X, MTMR2, MYBL2, MYBPC1, MYT1, NAAA, NAPG, NCAPD3, NCLN, NIBAN1, NICOL1, NKAIN4, NKX2-1, NOTCH3, NRP1, ONECUT2, ORAI2, OVOL1, PAGE4, PAK1IP1, PALMD, PARVG, PASK, PCCA, PCDH12, PEBP4, PGM3, PHYHD1, PIK3C3, PLEKHN1, PNPLA6, POLD1, PPFIA2, PPP1R14B, PRR14, PTK6, PTK7, PTN, RAB11FIP3, RAB27A, RAB27B, RAB3IL1, RBM47, RCC2, RDH11, RHPN1, SACK1H, SALL4, SAMD1, SBF1, SBK1, SCIN, SCP2, SCPEP1, SDC1, SEMA3C, SH3BGRL, SH3BGRL2, SLC12A7, SLC15A2, SLC2A12, SLC45A3, SLC6A8, SMPDL3A, SNAPC4, SOCS2, STAB1, STAMBP, STYK1, SULT1A3, SUSD2, SVEP1, TACC2, TBCD, TCF3, THY1, TIGD5, TMEM132A, TMEM220, TMEM87B, TNFSF10, TPD52L2, TROAP, TSPAN6, TTC39A, TTYH3, UFM1, VASH1, VASN, VDR, VGLL3, WDR90, WTAP, YIPF1, ZBTB12, ZHX3, ZNF324B, ZNF467, ZNF707

Column: 41598_2021_1140_MOESM12_ESM.xlsx-Metabolism_pathways-Gene_signature
Caption: of Genes and Genomes were downloaded from the Molecular Signatures Database (MSigDB; https://www.gsea-msigdb.org/) (Table **S2**)  Supplementary Table 2
Genes (34): AACS, ACO1, ACP4, ACSS2, ALAS1, ALDH1A3, AMD1, CA5A, CNDP1, CPT1A, CYP2E1, CYP2F1, ENPP2, ENPP3, EPHX2, GAL3ST1, GCK, GGT7, GLUD2, JMJD7-PLA2G4B, MAOB, MBOAT2, METTL6, MPI, NMNAT1, NT5C2, PEMT, PLCB2, POLR2G, RPE65, SRM, SULT1E1, UGT1A10, XDH

Column: 41598_2021_1140_MOESM12_ESM.xlsx-Metabolism_pathways-Unnamed_2
Caption: of Genes and Genomes were downloaded from the Molecular Signatures Database (MSigDB; https://www.gsea-msigdb.org/) (Table **S2**)  Supplementary Table 2
Genes (33): AHCY, ALAS2, ALDH1B1, ALDH3B1, AZIN2, CA5B, COX10, CPT1C, CSAD, CYP2E1, CYP3A5, ENPP3, GALK1, GCK, GFPT2, GGT1, GLYCTK, GPAM, MAOA, MAOB, NT5C2, PAFAH1B1, PAPSS1, PCK2, PDHB, PLA2G15, PLA2G6, PLCB1, PMM2, POLR2G, SGPP2, SRM, UGT1A8

Column: 41598_2021_1140_MOESM12_ESM.xlsx-Metabolism_pathways-Unnamed_3
Caption: of Genes and Genomes were downloaded from the Molecular Signatures Database (MSigDB; https://www.gsea-msigdb.org/) (Table **S2**)  Supplementary Table 2
Genes (36): ABAT, ACADS, ADI1, AGXT2, AKR1C4, ALDH1B1, ALDH3B2, ALOX5, BUD23, CA6, CYP2J2, ECHS1, ENPP1, ENPP3, GFPT2, GGT5, GLB1, GLUD2, GLYCTK, GPD1, GSTP1, HPD, IDO2, INPP1, LIPG, MAOA, ME3, MTHFD2, PLA2G2E, PLPP3, PMM1, POLR2H, SULT1A4, UGT1A10, UGT1A7, UGT2B28

Column: 41598_2021_1140_MOESM12_ESM.xlsx-Metabolism_pathways-Unnamed_4
Caption: of Genes and Genomes were downloaded from the Molecular Signatures Database (MSigDB; https://www.gsea-msigdb.org/) (Table **S2**)  Supplementary Table 2
Genes (34): ACADS, ACP6, AHCY, ALAS2, ALDH1B1, ALDH9A1, AMY2B, AOX1, CA12, CPS1, CYP3A4, CYP4A11, DGKZ, ENPP1, ENPP3, EPHX1, FBP2, GALC, GALE, GALK1, GGT1, GLS2, GPD1L, GRHPR, GSTT2, IPMK, LPCAT1, MAOB, PLA2G10, POLR2E, SEPHS1, SULT1A3, UGT1A6, UPB1

Column: 41598_2021_1140_MOESM12_ESM.xlsx-Metabolism_pathways-Unnamed_5
Caption: of Genes and Genomes were downloaded from the Molecular Signatures Database (MSigDB; https://www.gsea-msigdb.org/) (Table **S2**)  Supplementary Table 2
Genes (37): ACADSB, AGXT2, ALDH1B1, ALDH2, ALDH3A2, AOC2, ARG1, B4GALT1, BST1, CA7, CS, CYP2J2, CYP3A4, CYP3A5, DGKE, DNMT1, GAD1, GALE, GGT1, GLS2, GSTP1, GSTT1, LPGAT1, MAOA, PAPSS2, PDHA1, PDHB, PFKM, PLA2G2A, PLA2G3, PLCD1, POLR2E, POLR2F, RFK, SGMS2, UGT1A8, UGT2B28

Column: 41598_2021_1140_MOESM12_ESM.xlsx-Metabolism_pathways-Unnamed_6
Caption: of Genes and Genomes were downloaded from the Molecular Signatures Database (MSigDB; https://www.gsea-msigdb.org/) (Table **S2**)  Supplementary Table 2
Genes (38): AANAT, ABAT, ACADL, ACADM, ACP3, AKR1B10, ARG2, BAAT, CHST11, DGKD, ENPP6, GAD1, GBA1, GGT1, GLUD2, GMDS, GMPS, GPAM, GSTT2, GSTZ1, HAO1, HPD, MAOA, METTL6, NNT, PCK1, PGM2, PLA2G4A, PLCB3, PMM2, POLR2F, POLR2I, RDH8, SDS, SEPHS2, TYR, UGT1A7, UGT2B28

Column: 41598_2021_1140_MOESM12_ESM.xlsx-Metabolism_pathways-Unnamed_7
Caption: of Genes and Genomes were downloaded from the Molecular Signatures Database (MSigDB; https://www.gsea-msigdb.org/) (Table **S2**)  Supplementary Table 2
Genes (38): ACAT2, ADSS2, ALAD, ALDH2, ALDH3A1, AOC2, AOX1, CA2, CYP2C18, CYP3A4, DGKH, DHRS3, ENPP1, FLAD1, GAD2, GLUD1, GOT2, GSTT1, HGD, LALBA, LPCAT4, MBOAT2, MDH2, METTL2B, PDHA1, PDHA2, PFKFB4, PGM2, PLA2G3, PLA2G5, PLCB4, POLR2J, RRM2B, SPHK2, SULT1A1, TRDMT1, UPP2, UXS1

Column: 41598_2021_1140_MOESM12_ESM.xlsx-Metabolism_pathways-Unnamed_8
Caption: of Genes and Genomes were downloaded from the Molecular Signatures Database (MSigDB; https://www.gsea-msigdb.org/) (Table **S2**)  Supplementary Table 2
Genes (40): ACADM, ACAT1, ADSL, AKR1C3, ALDH1B1, ALDH2, AOC2, BUD23, CD38, CPS1, CYP1A2, CYP2C18, DNMT3A, GATM, GGT6, GLS, GSTP1, GSTZ1, HEMK1, HPRT1, MBOAT1, MBOAT7, MDH1, METTL6, MIOX, NEU2, PFKL, PFKM, PLA2G12B, PLA2G4E, PMM1, POLE3, SMS, SULT2B1, TYR, UGDH, UGT1A5, UGT1A6, WARS1, XDH

Column: 41598_2021_1140_MOESM12_ESM.xlsx-Metabolism_pathways-Unnamed_9
Caption: of Genes and Genomes were downloaded from the Molecular Signatures Database (MSigDB; https://www.gsea-msigdb.org/) (Table **S2**)  Supplementary Table 2
Genes (40): ACAT2, ADH1B, ALDH1B1, ALDH3A1, ALOX15, AMDHD2, ASL, CA3, CDA, CDO1, CHAT, CPOX, CYP2C18, CYP4A11, DNMT3B, GGT6, GK, GLUD1, GSTT2, HAL, IDO1, JMJD7-PLA2G4B, LDHC, MGAM, MIOX, MTHFD2L, MTMR6, MTMR7, NT5M, PDHA2, PFKL, PGD, PLA2G4B, PLPP3, POLR2I, PTGIS, SDS, SUOX, TPI1, TYMS

Column: 41598_2021_1140_MOESM12_ESM.xlsx-Metabolism_pathways-Unnamed_10
Caption: of Genes and Genomes were downloaded from the Molecular Signatures Database (MSigDB; https://www.gsea-msigdb.org/) (Table **S2**)  Supplementary Table 2
Genes (40): ACAT1, ACAT2, ADH1C, ADO, ALOX12B, AOC3, BLVRA, BPNT1, CA4, CAT, CHPT1, CKMT1A, COMT, CYP2D6, DGAT2, GLS, GNPDA2, GSTO1, GSTT1, GUSB, GYS1, HAGH, HIBCH, HNMT, INPP5A, LCMT2, LDHC, LPCAT1, MCEE, MGAM, MTMR6, NADSYN1, NEU1, PGP, PLA2G2F, PLA2G4E, POLR2J, TPI1, TXNRD1, UGDH

Column: 41598_2021_1140_MOESM12_ESM.xlsx-Metabolism_pathways-Unnamed_11
Caption: of Genes and Genomes were downloaded from the Molecular Signatures Database (MSigDB; https://www.gsea-msigdb.org/) (Table **S2**)  Supplementary Table 2
Genes (39): ABAT, ACADVL, ACAT2, ACER2, ADH1B, ADH4, AGPS, AKR1C3, ALDH2, AOC3, ASL, CHST13, CYP4F2, DDC, FADS2, GK2, GLS2, GMDS, GNMT, GSTA5, GYS2, HADHA, HK2, IL4I1, IMPDH1, INPP5B, JMJD7-PLA2G4B, MTHFD1L, NME6, NUDT12, OXCT1, P4HA2, PAH, PAPSS1, PHPT1, POLE3, PTDSS1, UGT2A1, UGT2B28

Column: 41598_2021_1140_MOESM12_ESM.xlsx-Metabolism_pathways-Unnamed_12
Caption: of Genes and Genomes were downloaded from the Molecular Signatures Database (MSigDB; https://www.gsea-msigdb.org/) (Table **S2**)  Supplementary Table 2
Genes (37): ACAT1, ACAT2, ACHE, ACOX3, ACY3, ADH5, ADSS2, ALDH6A1, ALDH9A1, BLVRB, BUD23, CYP2C18, EHHADH, FMO4, GLA, GLUL, GOT1, GSTZ1, HADH, HK1, HK2, IL4I1, IMPDH2, INPP4A, MGST2, MTHFD1, MTMR1, NT5C1B, PAPSS2, PFKFB3, PLA2G6, POLR1D, SHMT1, SMS, SULT1A2, UGCG, UXS1

Column: 41598_2021_1140_MOESM12_ESM.xlsx-Metabolism_pathways-Unnamed_13
Caption: of Genes and Genomes were downloaded from the Molecular Signatures Database (MSigDB; https://www.gsea-msigdb.org/) (Table **S2**)  Supplementary Table 2
Genes (38): ACAA2, ACAT1, ACP1, ACSS1, ADH1C, ALDH1A3, ALDH2, ALDH3A2, ALDH7A1, BDH1, CA8, CES2, CHST12, CKB, CYP2C18, DEGS2, DGAT2, FCSK, GCAT, GNPNAT1, GPT, HAO2, HK3, IL4I1, INPPL1, LAP3, LDHB, NT5C3A, PAFAH1B3, PLA2G2C, PLA2G2E, PLA2G3, PNPT1, PRDX6, PRPS2, PTGES2, TRMT11, UGT1A5
